Gene lists read by software from the paper's tables and supplementary files (Rummagene). Names were converted to human gene symbols, whatever the organism studied; row order is not kept.

Genes (8): CCL2, CXCL1, CXCL10, GAPDH, IL1A, IL1B, IL6, TGFB1
Column: 41420_2023_1658_MOESM1_ESM.docx-0-Genes
Caption: manner. The IC50 values of Pal after 72 h treatment were 8.7 μM and **1**  Supplementary Material

Paper: PMC10522654
